Paper: PMC5384238 (part 1 of 2)
Source: Rummagene, which extracts columns of genes from supplementary tables. Genes are given as human symbols even where the study used another organism, and not in the table's order.

Column: srep46101-s10.csv--GENE
Caption: Supplementary Table 10
Genes (29): AURKA, AURKB, BIRC5, BRCA1, BUB1B, CCNE1, CDC20, CDC45, CENPA, CENPK, CHEK1, E2F3, EZH2, FOS, H2BC11, HJURP, HMGA2, KIF20A, KNL1, MCM2, NCAPG, NCAPG2, PKMYT1, PPP1R12B, PRKAR2B, SGO1, SPC24, SYNE1, TOP2A

Column: srep46101-s6.xls-8_Tumor_types-GeneName
Caption: Supplementary Table 6
Genes (146): ARHGAP10, AURKA, AURKB, BIRC5, BIRC7, BLM, BORA, BRCA1, BRCA2, BUB1, BUB1B, CBX2, CBX8, CCNA2, CCNB1, CCNB2, CCNE1, CCNE2, CDC20, CDC25A, CDC25C, CDC45, CDC6, CDC7, CDCA5, CDCA8, CDK1, CDKN1C, CDKN2A, CDT1, CENPA, CENPE, CENPF, CENPH, CENPI, CENPK, CENPL, CENPM, CENPN, CENPO, CENPW, CEP72, CHEK1, CHEK2, CKS1B, CLSPN, DBF4, DNA2, DSN1, DTL, E2F1, E2F2, E2F3, EME1, ERCC6L, ESCO2, ESPL1, EXO1, EZH2, FANCD2, FEN1, FOS, FOXM1, GADD45B, GINS1, GINS2, GINS4, H1-2, H1-4, H2AC18, H2AC20, H2AX, H2BC11, H2BC12, H2BC15, H2BC5, H2BC9, H3C15, HJURP, HMGA1, HMGA2, IL6, JUN, KIF18A, KIF20A, KIF23, KIF2C, KNL1, KNTC1, LMNB1, MAD2L1, MCM10, MCM2, MCM4, MCM6, MCM7, MCM8, MND1, MSH5, MYBL2, NCAPG, NCAPG2, NCAPH, NDC80, NEK2, NR4A2, NUF2, NUP210, OIP5, ORC1, ORC6, PCNA, PKMYT1, PLK1, PLK4, POLE2, PPP1R12B, PRIM2, PRKAR2B, PTTG1, RAD51, RFC4, RRM2, SATB1, SFN, SGO1, SGO2, SKA1, SMC1B, SMC4, SOX4, SPC24, SPC25, SYCP2, SYNE1, TERT, TIMELESS, TOP2A, TTK, TUBB3, TYMS, UBE2C, UBE2T, UNC5A, ZWILCH, ZWINT

Column: srep46101-s6.xls-a_BLCA-Differentially_expressed_genes_among_relevant_pathways_in_BLCA
Caption: Supplementary Table 6
Genes (226): ABL1, ABRAXAS1, AJUBA, AKT3, ARHGAP10, AURKA, AURKB, BBC3, BCL2, BID, BIRC5, BIRC7, BLM, BORA, BRCA1, BRCA2, BUB1, BUB1B, CASP6, CBX2, CBX6, CBX8, CCNA1, CCNA2, CCNB1, CCNB2, CCND2, CCNE1, CCNE2, CDC20, CDC25A, CDC25B, CDC25C, CDC45, CDC6, CDC7, CDCA5, CDCA8, CDK1, CDKN1A, CDKN2A, CDT1, CENPA, CENPE, CENPF, CENPH, CENPI, CENPK, CENPL, CENPM, CENPO, CENPW, CEP152, CEP72, CHEK1, CKS1B, CLIP1, CLSPN, DAPK2, DBF4, DNA2, DSN1, DTL, E2F1, E2F2, E2F3, E2F5, EME1, ERCC6L, ESCO2, ETS2, EXO1, EZH2, FADD, FANCD2, FBXO31, FEN1, FOS, FOXM1, GADD45A, GADD45B, GINS1, GINS2, GINS4, GSN, H1-2, H1-3, H1-4, H1-5, H2AB1, H2AC14, H2AC18, H2AC20, H2AC6, H2AX, H2BC11, H2BC12, H2BC12L, H2BC15, H2BC17, H2BC21, H2BC26, H2BC5, H2BC9, H3C15, HJURP, HMGA1, HMGA2, HMGB2, HSPA2, IL1A, IL1RAP, IL6, INCENP, IRAK3, JUN, KDM6B, KIF18A, KIF20A, KIF23, KIF2C, KNL1, KNTC1, LIG1, LIN9, LMNB1, LPIN1, MAD2L1, MAD2L2, MAPT, MCM10, MCM2, MCM4, MCM5, MCM7, MCM8, MIS18A, MND1, MSH5, MYBL2, MYC, NCAPD2, NCAPG, NCAPG2, NCAPH, NDC1, NDC80, NEK2, NGF, NR4A2, NUF2, NUP107, NUP210, OIP5, ORC1, ORC6, PCNA, PIK3R1, PKMYT1, PLK1, PLK4, POLA2, POLD1, POLE, POLE2, PPP1CB, PPP1R12A, PPP1R12B, PPP3CB, PRIM1, PRKACB, PRKAR2B, PRKCA, PRKCB, PTTG1, RAD18, RAD51, RAD9A, RBL1, RCC2, RFC2, RFC3, RFC4, RFC5, RMI1, ROCK1, RPA3, RPS6KA2, RRM2, RUVBL1, SATB1, SGO1, SGO2, SIRT1, SKA1, SKP2, SLX1A, SMC1B, SMC4, SOX4, SPC24, SPC25, SYCE2, SYCP2, SYNE1, TERT, TGFB3, TIMELESS, TMPO, TNFRSF10D, TNIK, TNRC6C, TOP2A, TRAF2, TTK, TUBA3C, TUBA3E, TUBB3, TUBB6, TUBB8, TYMS, UBE2C, UBE2T, WEE1, ZWILCH, ZWINT

Column: srep46101-s6.xls-b_BRCA-Differentially_expressed_genes_among_relevant_pathways_in_BRCA
Caption: Supplementary Table 6
Genes (210): ANAPC11, ARHGAP10, AURKA, AURKB, BAK1, BARD1, BAX, BBC3, BIRC5, BLM, BMX, BRCA1, BRCA2, BUB1, BUB1B, BUB3, CBX2, CBX4, CBX8, CCNA2, CCNB1, CCNB2, CCND1, CCNE1, CCNE2, CDC14B, CDC20, CDC25A, CDC25B, CDC25C, CDC45, CDC6, CDC7, CDCA5, CDCA8, CDK1, CDKN1C, CDKN2A, CDKN2C, CDKN2D, CDT1, CENPA, CENPE, CENPF, CENPH, CENPI, CENPK, CENPL, CENPM, CENPN, CENPO, CENPP, CENPW, CHEK1, CHEK2, CLSPN, DBF4, DNA2, DSN1, DTL, E2F1, E2F2, E2F3, E2F5, EME1, ERCC6L, ESCO2, ESPL1, ETS2, EXO1, EZH2, FADD, FANCD2, FEN1, FOS, FOXM1, GADD45G, GINS1, GINS2, GINS4, GSN, GZMB, H1-2, H1-3, H1-4, H2AC14, H2AC18, H2AC20, H2AC6, H2AX, H2AZ1, H2BC11, H2BC12, H2BC12L, H2BC15, H2BC17, H2BC21, H2BC26, H2BC5, H2BC9, H3-3A, H3C15, HJURP, HMGA1, HMGA2, HMGB2, ID1, IL6, INCENP, IRAK3, JUN, KIF18A, KIF20A, KIF23, KIF2C, KNL1, KNTC1, LIG1, LIN9, LMNB1, LPIN1, MAD2L1, MAGED1, MAP2K6, MAPK10, MAPKAPK2, MCM10, MCM2, MCM4, MCM6, MIS18A, MND1, MYBL2, NCAPG, NCAPG2, NCAPH, NDC80, NDE1, NEK2, NUF2, NUP210, OCLN, OIP5, ORC1, ORC6, PARP1, PCNA, PIK3R1, PIK3R2, PKMYT1, PLK1, PLK4, PMAIP1, POLD1, POLD4, POLE2, PPP1R12B, PPP2R1B, PRKAR2B, PRKCA, PRKCQ, PSMB3, PSMC4, PSMD3, PSME2, PTTG1, RAD21, RAD51, RCC2, REC8, RFC2, RFC4, RMI1, RPS6KA3, RRM2, RUVBL1, SATB1, SGO1, SGO2, SKA1, SKA2, SLX1A, SMC1B, SMC4, SPC24, SPC25, SYCP2, SYNE1, TIMELESS, TK2, TLR4, TNFRSF10D, TOP2A, TRAF2, TTK, TUBA3C, TUBA3E, TUBAL3, TUBB3, TUBB6, TUBB8, TUBG1, TYMS, UBE2C, UBE2T, UNC5A, UNC5B, VIM, ZWILCH, ZWINT

Column: srep46101-s6.xls-c_CHOL-Differentially_expressed_genes_among_relevant_pathways_in_CHOL
Caption: Supplementary Table 6
Genes (260): ABRAXAS1, ACD, AIFM1, AKT3, ARHGAP10, AURKA, AURKB, B9D2, BAK1, BARD1, BAX, BBC3, BCL2, BCL2L1, BIRC3, BIRC5, BLM, BMF, BORA, BRCA2, BUB1, BUB1B, CABIN1, CAPN1, CAPN2, CBX2, CBX6, CBX8, CCNA2, CCNB1, CCNB2, CCND2, CCND3, CCNE1, CCNE2, CD14, CDC14B, CDC20, CDC25A, CDC25C, CDC45, CDC6, CDC7, CDCA5, CDCA8, CDK1, CDK4, CDKN2A, CDKN2C, CDKN2D, CDT1, CEBPB, CENPA, CENPE, CENPF, CENPH, CENPI, CENPK, CENPL, CENPM, CENPO, CENPW, CEP135, CEP152, CEP250, CEP290, CEP41, CEP43, CEP72, CETN2, CHEK1, CKS1B, CLSPN, CPAP, CSNK1E, DAPK2, DCLRE1C, DHFR, DNA2, DSG1, DSG2, DSN1, DTL, DYNC1I2, E2F1, E2F2, E2F3, E2F5, EHMT2, EME1, ENDOG, ERCC6L, ESCO2, ESPL1, ETS2, EXO1, EZH2, FANCD2, FAS, FBXO31, FEN1, FOS, FOXM1, GADD45A, GADD45B, GADD45G, GAS2, GINS1, GINS2, GINS3, GINS4, GMNN, H2AC18, H2AX, H2AZ1, H2BC11, H2BC21, H3C15, HJURP, HMGA1, HMGA2, HMGB2, IL1R1, IL1RAP, INCENP, IRAK1, ITGB3BP, JUN, KIF18A, KIF20A, KIF23, KIF2A, KIF2C, KNTC1, LIG1, LIG4, LIN9, LMNB1, LPIN1, LPIN2, MAD2L1, MAP2K3, MAP3K5, MAPK10, MAPK11, MAPK3, MAPRE1, MAPT, MCM10, MCM2, MCM3, MCM4, MCM5, MCM6, MCM7, MCM8, MDM4, MINK1, MIS18BP1, MLKL, MND1, MSH2, MSH3, MSH5, MYBL2, MYD88, NCAPD2, NCAPG, NCAPG2, NCAPH, NDC80, NDE1, NEK2, NEK6, NR4A2, NSD2, NUF2, NUP107, NUP62, NUP93, OFD1, OIP5, ORC1, PHC1, PIK3R1, PKMYT1, PKP1, PLK1, PLK4, PMAIP1, POLA1, POLA2, POLD3, PPP2R1B, PRIM2, PRKACA, PRKAR2A, PRKCA, PSMA2, PSMC3IP, PTTG1, RAD23B, RAD51, RAD9A, RANGAP1, RBL1, RBL2, RCC2, REC8, RFC4, RIPK3, RRM2, SATB1, SCMH1, SDCCAG8, SFI1, SFN, SGO1, SGO2, SKA1, SMAD3, SMC4, SOX4, SPC24, SPC25, SPDL1, STAT3, SUN2, SYCP2, SYNE1, TEX15, TGFB1, TGFB2, TJP2, TLR4, TNF, TNFRSF10C, TNFRSF1A, TNIK, TOP2A, TP53, TP53BP1, TRAF2, TTK, TUBA1A, TUBA1B, TUBB3, TUBB6, TYMS, UBB, UBE2C, UBE2T, UNC5A, UNC5B, VIM, WEE1, XRCC4, YWHAZ, ZWILCH, ZWINT

Column: srep46101-s6.xls-d_ESCA-Differentially_expressed_genes_among_relevant_pathways_in_ESCA
Caption: Supplementary Table 6
Genes (207): ABL1, AJUBA, ARHGAP10, AURKA, AURKB, BANF1, BAX, BID, BIRC5, BIRC7, BLM, BMX, BORA, BRCA1, BRCA2, BUB1, BUB1B, CBX2, CBX8, CCNA1, CCNA2, CCNB1, CCNB2, CCND1, CCNE1, CCNE2, CDC20, CDC25A, CDC25B, CDC25C, CDC45, CDC6, CDC7, CDCA5, CDCA8, CDK1, CDK2, CDK4, CDKN1C, CDKN2A, CDT1, CENPA, CENPE, CENPF, CENPH, CENPI, CENPK, CENPL, CENPM, CENPN, CENPO, CENPQ, CENPW, CEP72, CHEK1, CHEK2, CKS1B, CLSPN, CPAP, DBF4, DCLRE1B, DKC1, DMC1, DNA2, DSN1, DTL, E2F1, E2F2, E2F3, EME1, ERCC6L, ESCO2, EXO1, EZH2, FADD, FANCD2, FBXO5, FEN1, FOXM1, GADD45B, GAS2, GINS1, GINS2, GINS3, GINS4, GSN, GZMB, H1-3, H1-4, H1-5, H2AC20, H2AX, H2AZ1, H2BC11, H2BC12, H2BC14, H2BC26, H2BC5, H2BC9, HJURP, HMGA2, HMGB2, IL1A, IL1B, IL1RAP, KIF18A, KIF20A, KIF23, KIF2C, KNL1, KNTC1, LIG1, LIN9, LMNB1, MAD2L1, MAD2L2, MAPT, MASTL, MCM10, MCM2, MCM3, MCM4, MCM5, MCM6, MCM7, MCM8, MIS18A, MND1, MSH2, MYBL2, NCAPD2, NCAPG, NCAPG2, NCAPH, NDC1, NDC80, NEDD1, NEK2, NUF2, NUP107, NUP155, NUP210, NUP37, OIP5, ORC1, ORC6, PCNA, PIK3R1, PKMYT1, PLK1, PLK4, PMAIP1, POLA2, POLD1, POLE2, PPP1R12B, PRIM1, PRIM2, PRKACB, PRKAR2B, PSMB3, PSMB9, PSMD3, PSME2, PTTG1, RAD51, RBL1, RCC2, RFC2, RFC3, RFC4, RFC5, RPA3, RPS6KA2, RRM2, RUVBL1, SATB1, SGO1, SGO2, SKA1, SKP2, SMC1B, SMC2, SMC4, SPC24, SPC25, SPDL1, SYCP3, SYNE1, TERT, TFDP1, TIMELESS, TNF, TNFSF10, TOP2A, TOPBP1, TTK, TUBA1A, TUBAL3, TUBB, TUBB3, TYMS, UBE2C, UBE2T, UNC5A, ZWILCH, ZWINT

Column: srep46101-s6.xls-e_HNSC-Differentially_expressed_genes_among_relevant_pathways_in_BLCA
Caption: Supplementary Table 6
Genes (154): AURKA, AURKB, BIRC5, BMX, BORA, BRCA1, BRCA2, BUB1, BUB1B, CBX2, CCNA1, CCNA2, CCNB1, CCNB2, CCNE1, CCNE2, CDC20, CDC25B, CDC25C, CDC45, CDC6, CDC7, CDCA5, CDCA8, CDK1, CDK6, CDKN2A, CDT1, CENPA, CENPE, CENPF, CENPH, CENPI, CENPK, CENPL, CENPM, CENPN, CENPO, CENPW, CEP72, CHEK1, CKS1B, CLSPN, DMC1, DNA2, DSN1, DTL, E2F1, EME1, ERCC6L, ESCO2, EXO1, FADD, FEN1, FOS, FOXM1, GADD45B, GADD45G, GINS1, GINS2, GINS4, GMNN, GZMB, H1-4, H2AC18, H2AC20, H2BC11, H2BC12, H2BC12L, H2BC15, H2BC5, H2BC9, H3C15, HJURP, HMGA2, IL1A, IL1B, IL6, KIF18A, KIF20A, KIF23, KIF2C, KNL1, KNTC1, LPIN1, MAD2L1, MAP2K6, MAPKAPK3, MAPT, MCM10, MCM2, MCM4, MCM5, MCM6, MCM7, MCM8, MND1, MSH5, MYBL2, NCAPD2, NCAPG, NCAPG2, NCAPH, NDC80, NDE1, NEK2, NGF, NR4A2, NTRK1, NUF2, NUP210, OCLN, OIP5, ORC1, ORC6, PIK3CD, PIK3R1, PKMYT1, PLK1, PLK4, POLE2, PPP1R12B, PRIM2, PRKAR2B, PRKCQ, PSMB9, PSMC3IP, PTTG1, RAD51, RFC4, RRM2, SATB1, SGO1, SGO2, SKA1, SMC1B, SMC4, SPC24, SPC25, STAG3, SYCE2, SYCP2, TERT, TEX15, TGFB1, TGFB3, TIMELESS, TOP2A, TTK, TUBB3, TYMS, UBE2C, UBE2T, ZWINT

Column: srep46101-s6.xls-f_KICH-Differentially_expressed_genes_among_relevant_pathways_in_KICH
Caption: Supplementary Table 6
Genes (124): AJUBA, AKT1, ARHGAP10, AURKA, BABAM2, BBC3, BCL2, BCL2L1, BIRC3, BIRC5, BIRC7, BUB1, BUB1B, CASP10, CASP9, CCNA2, CCNB1, CCNB2, CCND3, CCNE1, CDC20, CDC6, CDCA5, CDCA8, CDH1, CDKN1C, CDKN2A, CDT1, CENPE, CENPF, CENPK, CENPM, CENPN, CEP135, CEP152, CEP78, CLIP1, CSNK2A2, CYCS, DAPK1, DAPK2, DBF4, DSG2, DSP, DTL, E2F1, EZH2, FBXO31, FOS, FOXM1, GADD45G, GAS2, GINS2, GINS4, GMNN, H1-2, H2AC6, H2BC5, HSPA2, ID1, IGFBP7, IL1R1, IL6, IRAK2, IRAK3, JUN, KIF20A, KIF2C, KNTC1, LMNA, LPIN1, MAD2L1, MAD2L2, MAP2K3, MAP3K14, MAPK10, MAPKAPK3, MCM2, MND1, MYBL2, MYC, MYD88, NCAPG, NCAPH, NDC80, NEK6, PIK3R5, PKMYT1, PLK1, PMAIP1, POLD4, POLE2, PPP1R12B, PPP2R5A, PPP3CA, PRKAR2B, PRKCB, PRKCD, PRKCQ, PTTG1, REC8, RPA2, RRM2, SATB1, SFN, SLX4, SPC24, STAT3, SYCP2, SYNE1, TGFB2, TLR3, TNFRSF10B, TNFRSF10C, TNFSF10, TNIK, TNRC6A, TOP2A, TRAF2, TTK, TUBB3, UBE2C, UNC5A, WEE1

Column: srep46101-s6.xls-g_KIRC-Differentially_expressed_genes_among_relevant_pathways_in_KIRC
Caption: Supplementary Table 6
Genes (333): AGO4, AIFM1, AKAP9, AKT2, AKT3, ANAPC13, ANAPC7, APC, ASF1A, AURKB, B9D2, BCL2L11, BIRC3, BIRC5, BIRC7, BMF, BMX, BRCA2, BRCC3, BTRC, BUB1, BUB1B, CABIN1, CAPN1, CAPN2, CASP12, CASP7, CBX2, CBX4, CBX8, CCNA2, CCNB2, CCND1, CCND2, CCNE2, CDC14A, CDC14B, CDC20, CDC23, CDC25A, CDC25C, CDC26, CDC45, CDC6, CDCA5, CDH1, CDK6, CDKN1B, CDKN1C, CDKN2A, CDKN2C, CDT1, CEBPB, CENPA, CENPC, CENPE, CENPF, CENPH, CENPI, CENPK, CENPM, CENPP, CENPQ, CENPW, CEP70, CEP72, CKAP5, CLASP1, CLASP2, CLIP1, CLSPN, CSNK2A2, CSNK2B, CTNNB1, CUL4A, DAPK1, DAPK2, DHFR, DNA2, DNM1L, DSG2, DSP, DTL, DYNC1H1, DYNC1I2, DYRK1A, E2F1, E2F2, E2F3, E2F4, EMD, EME1, EP300, ERCC4, ERCC5, ERCC6, ESCO2, EXO1, EZH2, FADD, FANCM, FASLG, FBXW11, FEN1, FKBP6, FOS, FOXM1, GADD45A, GAS2, GINS2, GINS4, GORASP1, GZMB, H1-2, H2AC14, H2AC20, H2BC11, H2BC12, H2BC5, H2BC9, H3-3A, HDAC1, HDAC2, HIRA, HJURP, HMGA1, HMGA2, HNRNPK, HSP90AA1, HSPA2, IL1A, IL1R1, IRAK2, JUN, KDM6B, KIF18A, KIF20A, KNL1, KNTC1, KPNA1, LIG4, LIN37, LIN52, LPIN1, LY96, MAD2L1, MAGED1, MAP2K4, MAPK1, MAPK10, MAPK8, MAPRE1, MCM10, MCM4, MCM6, MCM8, MIS18A, MIS18BP1, MLH1, MLKL, MND1, MSH3, MSH4, MSH5, MYBL2, MYC, NCAPD3, NCAPG, NCAPH, NDC1, NDC80, NEK2, NEK6, NEK7, NGF, NHP2, NINL, NR4A2, NSMCE2, NUF2, NUP133, NUP188, NUP205, NUP210, NUP214, NUP88, NUP98, OCLN, OIP5, ORC2, ORC4, ORC6, PAK2, PALB2, PARP1, PCM1, PHF8, PIAS4, PIK3R5, PKMYT1, PKP1, PLK1, POLA1, POLE2, PPP1CB, PPP1CC, PPP1R12B, PPP2CA, PPP2CB, PPP2R1A, PPP2R1B, PPP2R5A, PPP2R5C, PPP2R5E, PPP3CB, PPP3R1, PRIM1, PRIM2, PRKACB, PRKAR1A, PRKAR2A, PRKCB, PRKCD, PRKCQ, PRKDC, PSMB10, PSMB3, PSMB4, PSMB5, PSMB6, PSMB7, PSMB9, PSMD14, PSMD6, PSMD8, PSME3, PSME4, PTTG1, RAB1B, RAD21, RAD23B, RB1, RBBP4, RBBP8, RBL2, RBX1, REC8, RFC1, RFC3, RMI1, RNF168, RNF8, ROCK1, RPA1, RPS27, RPS6KA1, RRM2, SATB1, SFN, SKA1, SKA2, SKP1, SLX4, SMAD2, SMARCA5, SMC1A, SMC2, SMC3, SOX4, SPC24, SPC25, SPTAN1, SSNA1, STAG2, STAT3, STK24, SUZ12, SYCE2, SYCP2, SYNE1, SYNE2, TDP2, TERF2, TERF2IP, TEX15, TFDP1, TFDP2, TGFB1, TGFB2, TGFB3, TICAM1, TIMELESS, TJP1, TJP2, TK2, TLR3, TNFRSF10A, TNFRSF10C, TNFRSF10D, TOP2A, TOPBP1, TP53BP1, TPR, TRIP12, TTK, TUBA3C, TUBA3E, TUBA8, TUBAL3, TUBB1, TUBB2A, TUBB2B, TUBG1, TUBGCP2, TXN, TYMS, UBE2C, UBE2D1, UBE2N, UBE2T, UBE2V2, UBR5, UNC5A, UNC5B, USP11, VIM, VRK1, WAPL, XIAP, XRCC6, YWHAB, YWHAG, ZWILCH

Column: srep46101-s6.xls-h_KIRP-Differentially_expressed_genes_among_relevant_pathways_in_KIRP
Caption: Supplementary Table 6
Genes (143): AURKA, AURKB, BAX, BBC3, BIRC3, BIRC5, BIRC7, BLM, BRCA1, BRCA2, BUB1, BUB1B, CASP3, CCNA2, CCNB2, CCND2, CCNE1, CCNE2, CD14, CDC14A, CDC20, CDC25C, CDC45, CDC6, CDC7, CDCA5, CDCA8, CDH1, CDKN1A, CDKN1C, CDKN2A, CDT1, CEBPB, CENPA, CENPE, CENPF, CENPH, CENPI, CENPK, CENPM, CENPW, CHEK2, CLSPN, DNA2, DTL, E2F1, E2F2, EME1, ERCC6L, ESCO2, ESPL1, EXO1, EZH2, FANCD2, FAS, FASLG, FKBP6, FOS, FOXM1, GADD45B, GADD45G, GAS2, GINS2, GINS4, GZMB, HJURP, HMGA1, HMGA2, HSPA2, KIF18A, KIF20A, KIF2C, KNL1, KNTC1, LIG1, LIN52, LMNB1, LPIN3, LY96, MAD1L1, MCM10, MCM7, MDM2, MLKL, MSH5, MYBL2, MYC, NCAPG, NCAPH, NDC80, NEK2, NGF, NR4A2, NTRK1, NUF2, OIP5, ORC1, PIK3R5, PKMYT1, PLK1, PLK4, POLE2, PPP1R12B, PRKAR2B, PSMB10, PSMB3, PSMB8, PSMB9, PTTG1, RAD51, RAD9A, RANBP2, RFC2, RFC4, RRM2, SFN, SGO1, SKA1, SLX1A, SPC24, SPC25, STAG3, SYNE1, TNFRSF10B, TNFRSF10C, TNFRSF1A, TNFSF10, TNIK, TOP2A, TRADD, TRAF2, TTK, TUBA1A, TUBAL3, TUBB3, TUBB4A, TYMS, UBE2C, UBE2T, UNC5A, UNC5B, VIM, WEE1

Column: srep46101-s6.xls-i_LIHC-Differentially_expressed_genes_among_relevant_pathways_in_LIHC
Caption: Supplementary Table 6
Genes (192): ARHGAP10, AURKA, AURKB, BAK1, BARD1, BIRC5, BLM, BORA, BRCA2, BUB1, BUB1B, CBX2, CBX8, CCNA2, CCNB1, CCNB2, CCND2, CCNE1, CCNE2, CD14, CDC20, CDC25A, CDC25B, CDC25C, CDC45, CDC6, CDC7, CDCA5, CDCA8, CDK1, CDKN2A, CDKN2B, CDKN2C, CDT1, CENPA, CENPE, CENPF, CENPH, CENPI, CENPK, CENPL, CENPM, CENPO, CENPP, CENPQ, CENPW, CEP152, CEP250, CEP72, CHEK1, CHEK2, CKS1B, CLSPN, CPAP, DAPK2, DBF4, DNA2, DSN1, DTL, E2F1, E2F2, E2F5, EHMT2, EME1, ERCC6L, ESCO2, ESPL1, ETS2, EXO1, EZH2, FANCD2, FEN1, FOS, FOXM1, GADD45B, GADD45G, GINS1, GINS2, GINS3, GINS4, GMNN, H1-2, H2AC18, H2AC20, H2AX, H2AZ1, H2BC11, H2BC15, H3C15, HJURP, HMGA1, HMGB2, ID1, IL1B, IL1RAP, IL3RA, INCENP, IRAK1, JUN, KIF18A, KIF20A, KIF23, KIF2C, KNTC1, LIG1, LIN9, LMNB1, LPIN2, LY96, MAD2L1, MAP2K3, MAPK11, MAPT, MCM10, MCM2, MCM3, MCM4, MCM5, MCM6, MCM7, MCM8, MND1, MSH2, MSH5, MYBL2, MYC, MYD88, NCAPD2, NCAPG, NCAPG2, NCAPH, NDC80, NEK2, NR4A2, NSD2, NSMCE2, NUF2, OIP5, ORC1, PCNA, PIK3R2, PKMYT1, PLK1, PLK4, POLA2, POLD1, POLE2, PPP2R3B, PRIM1, PRIM2, PRKAR2B, PRKCB, PSMC3IP, PSMD4, PTTG1, RAD51, RAD9A, RBL1, RFC3, RFC4, RRM2, SFI1, SFN, SGO1, SGO2, SKA1, SMC1B, SMC2, SMC4, SOX4, SPC24, SPC25, SPDL1, SYNE1, TERT, TGFB2, TJP2, TLR3, TLR4, TOP2A, TRAF2, TTK, TUBA4B, TUBB3, TUBB4A, TUBG1, TYMS, UBE2C, UBE2T, WEE1, ZWILCH, ZWINT

Column: srep46101-s6.xls-j_LUAD-Differentially_expressed_genes_among_relevant_pathways_in_LUAD
Caption: Supplementary Table 6
Genes (197): AURKA, AURKB, BARD1, BIRC5, BLM, BORA, BRCA1, BRCA2, BUB1, BUB1B, CBX2, CBX4, CBX8, CCNA1, CCNA2, CCNB1, CCNB2, CCND2, CCNE1, CCNE2, CDC14A, CDC20, CDC25A, CDC25C, CDC45, CDC6, CDC7, CDCA5, CDCA8, CDH1, CDK1, CDKN1C, CDKN2A, CDKN2B, CDT1, CENPA, CENPE, CENPF, CENPH, CENPI, CENPK, CENPL, CENPM, CENPN, CENPO, CENPW, CEP72, CHEK1, CHEK2, CKS1B, CLSPN, DAPK1, DAPK2, DBF4, DCC, DKC1, DMC1, DNA2, DSG2, DSN1, DSP, DTL, E2F1, E2F2, E2F3, E2F5, EME1, ERCC6L, ESCO2, ESPL1, ETS1, EXO1, EZH2, FANCD2, FEN1, FOS, FOXM1, GADD45B, GINS1, GINS2, GINS4, GMNN, H1-0, H1-2, H1-4, H2AC18, H2AC20, H2AC6, H2AX, H2BC11, H2BC12, H2BC12L, H2BC15, H2BC21, H2BC5, H2BC9, H3C15, HJURP, HMGA1, HMGA2, IL3RA, IL6, INCENP, IRAK1, JUN, KIF18A, KIF20A, KIF23, KIF2C, KNL1, KNTC1, LMNB1, MAD2L1, MAP2K6, MAPK10, MCM10, MCM2, MCM4, MCM6, MCM7, MCM8, MIS18A, MND1, MSH5, MYBL2, NCAPD2, NCAPD3, NCAPG, NCAPG2, NCAPH, NDC1, NDC80, NEK2, NFKBIA, NGF, NUF2, NUP155, NUP210, OIP5, ORC1, ORC6, PCNA, PIK3R5, PKMYT1, PKP1, PLK1, PLK4, PMAIP1, POLE, POLE2, PPP2R3B, PRIM1, PRIM2, PRKCQ, PRKDC, PTTG1, RAD51, RBL1, RFC4, RRM2, SGO1, SGO2, SKA1, SKP2, SMC1B, SOX4, SPC24, SPC25, SPDL1, STAG3, SYCE2, SYCP2, SYNE1, TERT, TEX15, TGFB2, TIMELESS, TLR4, TOP2A, TRAF2, TTK, TUBA4A, TUBA4B, TUBAL3, TUBB1, TUBB2A, TUBB2B, TUBB3, TUBB4A, TUBB6, TUBG1, TYMS, UBE2C, UBE2T, VIM, ZWILCH, ZWINT
